Paper: PMC12494475
Source: Rummagene, which extracts columns of genes from supplementary tables. Genes are given as human symbols even where the study used another organism, and not in the table's order.

Column: 1438367.f1.xlsx-1438367_f1-Supplementary_file_1_The_identified_DEGs_between_N0_and_N3_gastric_cancer_patients
Genes (42): ABCA6 ABCA8 ABCA9 ADCYAP1 ADH1B ADH4 ASCL1 ASCL5 B3GNT6 C5orf46 C6 CCDC198 CLC COL4A3 CRISP3 CRTAC1 CTNND2 DCLK1 DEFA5 DKK4 GALNT16 GHRL HDC IGFL1 KCNIP1 LHFPL7 LYPD2 MUSK NOTUM NPTX1 PAK3 PCSK1 PLA2G1B PLPP4 PTPN20 REP15 SLC1A7 THPO THSD7B TNNT1 UGT2B17 UTS2

Column: 1438367.f2.xlsx-Sheet1-Supplementary_file_2_The_THPO-related_molecules_identified_by_the_correlation_analysis
Genes (559): AAAS ABCC3 ACVR2B ADAM23 ADAMTS18 ADAMTS7 ADCY1 ADD2 ADGRB2 ADGRD1 ADRA2C AGR2 AGT AKR1C3 AKR7A3 ALPK3 AMBP ANGEL1 ANGPT1 ANKLE1 ANKRD22 ANKRD53 ANKRD6 APBB1 APH1B APOA1 APOA2 APOB APOC3 APOH APOM ARHGAP28 ARID3A ARID3B ART5 ASCL1 ASGR1 ASGR2 ASIP ASPNAT ASTN2 ASXL1 ATXN7L2 AURKC B3GALT6 B4GALNT1 BCAM BCL2L15 BCL9 BCORL1 BEX1 BLMH BMF BNIP3 BRSK1 BSN C12orf56 C19orf12 C19orf81 C19orf84 C1GALT1C1L C21orf58 C5orf58 CABYR CACNA2D2 CADM1 CAND2 CBARP CBX1 CBX2 CCDC106 CCDC142 CCDC8 CCNE1 CCNJL CDH2 CDKN1C CELF3 CERS4 CHD6 CHRD CHST10 CHST13 CHST14 CILP2 CIMAP3 CKB CLDN6 CLEC2L CLSTN3 CLTCL1 CNIH2 CNOT3 COL2A1 COLEC11 CPT1C CRTC1 CSAG1 CTAG2 CXXC4 DAB1 DACT2 DBF4B DLGAP3 DLL3 DLX3 DLX4 DNAJC6 DNMT3A DNMT3B DOC2A DPF1 DUSP15 DUSP9 DVL2 ECEL1 EDA EDARADD EFNB3 EFR3B EHF ELMO2 ELOVL2 EMID1 EMILIN3 EPOR ERAL1 ESPNL ETNK2 EVC2 F10 F2 F7 FADS1 FADS2 FADS6 FAM171A2 FAM184A FAM234B FAM90A1 FBLN1 FBXO17 FBXO27 FES FGA FGB FGD1 FGG FIZ1 FKBP10 FKRP FOXO6 FRAS1 FSD1 FZD2 GABRA3 GALNT16 GALR2 GAMT GAREM2 GARIN5A GBGT1 GDAP1 GDF11 GDPD5 GFRA3 GGCX GLDC GLTPD2 GNAS GNG4 GNL1 GPAM GPANK1 GPC2 GPC3 GPR162 GPR173 GPR37 GPSM1 GPX7 GREB1 GSDME GSTT2B GTSF1 GUCA2A GXYLT1 HAL HCAR1 HDIP1 HHIPL1 HIC2 HIF3A HMGA2 HOXC12 HOXC13 HOXD10 HOXD3 HOXD4 HOXD9 HPN HPX HRC HSD11B1L HTRA2 IGDCC4 IGF2 IGF2BP1 IGLON5 IGSF1 IGSF23 INHA IPO9 IQSEC3 ISX ISYNA1 ITGB4 ITLN2 ITPRIPL1 JADE3 JARID2 KCNC3 KCNG1 KCNK9 KHDRBS3 KIF17 KIF1A KIF7 KLRG2 KMT5C KRABD3 LAMA1 LAMC1 LARP6 LBX2 LCMT2 LCN12 LDLRAD3 LGALS9 LGSN LINGO1 LIPC LLGL1 LMAN2L LOXL3 LRFN1 LRRC43 LRRC46 LRRC4B LRRN1 LTBP3 LYRM4 LZTS2 MAGEA1 MAGEA10 MAGEA11 MAGEA12 MAGEA3 MAGEA4 MAGEA6 MAGEB2 MAGED2 MAGEH1 MAGEL2 MAMSTR MAPK12 MAPK8IP1 MARK1 MAST1 MCOLN3 MDC1 MEST METTL1 MEX3A MFAP2 MKRN3 MLLT11 MOCS1 MOCS3 MORN3 MPP2 MPZ MS4A15 MSI1 MST1 MTA1 MTSS1 MXRA8 MYBPHL MYH10 MYL6B NAALAD2 NALF2 NAT14 NCKAP5L NEFH NES NEURL1 NINL NKIRAS2 NLGN4X NPTXR NRIP3 NRSN2 NT5DC2 NYAP1 OBSCN OBSL1 ODAD4 OGDHL OIT3 OXT OXTR P2RY6 P3H1 P3H3 P3H4 PALM PANX2 PBX2 PCDHB5 PCSK1N PDE6B PDZD7 PDZK1IP1 PEG10 PELP1 PFAS PFN4 PGBD1 PGBD5 PHGDH PIF1 PIPOX PKLR PLA2G12B PLEKHF1 PLEKHG2 PLEKHS1 PLPP2 PLS1 PLTP PNMA3 PNMA8A POFUT1 POMC POMT2 POPDC3 POTEE POTEF POU2F1 PPM1E PPP1R1A PPT2 PRAME PRKAA2 PROC PROCA1 PRPF40B PRR3 PRRT3 PRSS35 PRTG PTH1R PTK6 PXYLP1 QPRT RAB27B RAB39B RAB3B RAB3IL1 RASL10B RELN RFX6 RGN RHBDL2 RIPPLY3 RND2 RNF182 RNF224 RNFT2 ROBO3 RSPO4 RTL8B RTN4RL2 RUNDC3A RYR1 S100A6 S100G SALL2 SALL4 SAMD15 SARDH SBK1 SCARB1 SCGN SCML2 SCN3B SCT SDC2 SDK2 SEMA4C SEMA6C SERPIND1 SERPINF2 SERPINH1 SGPP2 SHBG SHF SIRAL2 SIVA1 SLC16A10 SLC17A7 SLC22A17 SLC22A31 SLC23A1 SLC26A11 SLC26A2 SLC29A4 SLC2A3 SLC30A2 SLC34A3 SLC38A3 SLC46A1 SLC51B SLC5A9 SLC7A2 SLCO4A1 SMARCD1 SMARCD3 SMIM1 SMIM10 SMIM10L2B SMLR1 SMO SMTNL2 SNAP25 SNCAIP SOAT2 SOX12 SPACA6 SPINDOC SRSF12 SSC4D SSUH2 STC2 STX19 SULT1C4 SULT2A1 SV2A SYPL2 SYT5 SYT7 TAC3 TBCB TBKBP1 TBX4 TCEA2 TCF15 TCF7L1 TEAD2 TEKT2 TET1 THOC5 THPO TIGD3 TLX2 TM7SF2 TMC5 TMCC2 TMEM121 TMEM150A TMEM170B TMEM198 TMEM63C TMEM65 TMEM86B TMPRSS6 TMSB15A TNNI3 TPST1 TRIM17 TRIM28 TRIM45 TRO TSPAN1 TSPAN18 TSPO TTI1 TTR TTYH1 TUB TUBB2B TUBB4A TUBG2 TUSC3 TUT4 TYRO3 UCHL1 ULK1 UNC119 USP11 USP2 USP27X USP51 UTS2R VANGL2 VASH2 VAX2 VTN VWCE WASF3 WDR54 WDR86 XCL1 ZBTB10 ZBTB12 ZBTB39 ZCCHC3 ZDBF2 ZDHHC8 ZFP41 ZFP92 ZFTA ZIK1 ZKSCAN2 ZKSCAN7 ZMYM3 ZNF114 ZNF134 ZNF160 ZNF22 ZNF257 ZNF280B ZNF281 ZNF324 ZNF334 ZNF385C ZNF415 ZNF444 ZNF48 ZNF496 ZNF528 ZNF530 ZNF550 ZNF556 ZNF594 ZNF606 ZNF607 ZNF641 ZNF660 ZNF682 ZNF696 ZNF71 ZNF727 ZNF813 ZNF853 ZSCAN18 ZSCAN2
